Gene lists read by software from the paper's tables and supplementary files (Rummagene). Names were converted to human gene symbols, whatever the organism studied; row order is not kept.

Genes (15): ABCC2 ATM BCORL1 CBL CEBPA CYP4F2 DDR2 DNMT3A IDH2 NPM1 NRAS PTPN11 STAG2 TET2 WT1
Column: mmc8.csv--Gene

Genes (751): ABCA10 ABCC2 ABCG1 ACBD7 ACOT2 ACOT4 ACSBG1 ACTL10 ADAMDEC1 ADAMTS10 ADD2 ADM AEBP1 AGAP1 AGPAT4 AGXT AIF1L AKAP12 ALDH7A1 ALOX5 ALPK3 AMHR2 AMY2B ANGPT2 ANKDD1A ANKH ANO8 ANXA5 AOAH APBA2 APBB2 APOA1 APOC2 APOL4 ARAP3 ARHGAP24 ARHGEF17 ARHGEF26 ARHGEF40 ARL4C ARL5C ARL9 ARMC2 ARMH4 ARTN ASCL2 ASNS ASPNAT ATL1 ATP13A4 ATP1A3 ATP7B ATP9A AURKC AVIL BACH2 BAIAP2L2 BCL2A1 BCL2L15 BCL6 BCL9 BDNF BEST1 BHLHE41 BICDL1 BIN1 BMP10 BMPR1A BMPR2 BMX BTBD19 BTLA C11orf98 C1orf226 C2 C20orf203 C3AR1 C5AR1 C9orf153 CABLES1 CACNB4 CADM4 CALHM2 CAMK2B CAPN11 CAPN14 CAPS2 CARD11 CARD16 CASS4 CATSPER3 CAVIN4 CC2D2B CCDC102B CCDC169 CCDC73 CCDC74A CCDC85B CCDC85C CCDC92 CCL1 CCL23 CCL28 CCL3 CCL3L3 CCL4 CCL4L1 CCNB1 CCNG2 CCR1 CCR2 CCR4 CCR5 CCR7 CCRL2 CD109 CD14 CD163 CD163L1 CD180 CD22 CD24 CD300C CD300E CD320 CD34 CD36 CD4 CD48 CD68 CD7 CD86 CD96 CDC42EP1 CDC5L CDK5R1 CDKL5 CDKN1C CDR2L CEACAM21 CEBPE CFAP43 CFAP54 CFAP70 CFD CFH CHD3 CHD9NB CHN1 CHRM4 CIMAP1B CKAP4 CLEC5A CLEC7A CLSTN2 COL15A1 COL1A1 COL23A1 COL4A5 COL6A5 COL9A2 CPA3 CPEB4 CPM CPNE5 CR1 CRHBP CRIP1 CRISPLD2 CRLF2 CRYZL2P-SEC16B CSF1R CSTA CTSH CUBN CXCL10 CXCL16 CXCL2 CXCL8 CXCR2 CYBB CYP2D6 CYP2E1 CYP2S1 CYP4F3 CYP4V2 CYSTM1 DAB2IP DACH1 DACT1 DAPK2 DCAF4L1 DCST2 DDN DDR1 DDTL DIRAS3 DLEC1 DMTN DNAH10 DNAH12 DNAI4 DNAJC12 DNAJC5B DNM3 DOCK4 DOK2 DPEP3 DPF3 DQX1 DRC3 DUSP16 E2F6 EFCAB8 EGR2 EHD3 EID2 ENAH ENG ENTPD1 EPGN EPHB3 EPN2 ESR2 ETV5 EXOSC4 F13A1 F2RL3 FABP5 FAIM FAM111B FAM124A FAM131B FAM81B FBLN5 FBXL2 FCAR FCER1G FCER2 FCGR1A FCGR2A FCGRT FCMR FERMT2 FGD2 FGL2 FLACC1 FNBP1L FNDC10 FOXO1 FRY FUOM FXYD6 FZD2 GABRR2 GAS2L1 GASK1B GATM GDPD5 GFI1B GGT5 GINS2 GJC1 GJC2 GKAP1 GNG2 GOLM1 GP1BA GP6 GPA33 GPBAR1 GPC2 GPHN GPR146 GPR157 GPR161 GPR162 GPR183 GPR21 GPR34 GPR55 GPR75 GPRASP1 GPRIN3 GRIN2D GSDMB GSTM5 GSTO2 GUCY2D GZMB H1-4 H2AJ H4C1 HAL HBD HBEGF HCST HDC HGF HIC1 HIKESHI HINT3 HK2 HK3 HLA-DMB HLA-DOA HLA-DOB HLA-DPA1 HLA-DQA1 HLA-DQB1 HLA-DRB5 HLA-F HLF HNMT HOMER3 HOXA11 HOXA6 HOXB4 HP HPDL HPGD HRH4 HS3ST3B1 HSPA1B HSPA6 HTR7 HTRA3 HYKK ICAM1 ICAM5 ID1 IFI30 IFIT2 IFIT5 IGFBP2 IGFBP6 IGLL1 IGLON5 IGSF6 IKZF3 IL10 IL10RA IL12RB2 IL13RA1 IL18RAP IL1A IL1RN IL2RA IL4I1 IL5RA IL9R INKA1 INPP4B INSM1 IPCEF1 IQCC IQCN IRF4 IRGM IRS2 ITGA11 ITGAX JAG2 JAZF1 JCAD KCNA3 KCNH8 KCNJ2 KCNK17 KDM7A KDM8 KIF26B KIFC3 KLF11 KLF4 KLF7 KLF9 KLHDC7B KLHL13 KLHL33 KRT17 KY KYNU LAMB2 LAMB3 LAPTM4B LCN12 LCT LENG9 LEPR LGALS1 LGALS3 LHX6 LILRB3 LIMS2 LINGO3 LKAAEAR1 LMO4 LNX1 LOC122539214 LOXHD1 LOXL4 LRP4 LRRC4 LRRC43 LRRC51 LRRC70 LRRC75A LRRIQ3 LRRK2 LRTM2 LURAP1 LY96 LYZ MACROD1 MAFF MAML2 MAP1A MARCHF1 MARCKS MATK MCUB MDFI MDFIC MDK MEFV MEGF10 MEGF9 METRNL MEX3A MFSD2A MICAL2 MMP14 MMP19 MMP21 MMP9 MOB3B MPIG6B MPP7 MPV17L MPV17L2 MS4A2 MS4A7 MSC MT-ATP8 MT-ND4 MT-ND4L MT-ND5 MTFP1 MTSS1 MUC19 MXI1 MYCN MYLIP MYO15A MYO1C MYO1D MYO7B N4BP3 NAB2 NBEA NCR3 NCS1 NEB NEIL1 NEK10 NEU4 NFATC2 NFATC4 NGFR NHS NHSL2 NIBAN2 NICOL1 NKX2-3 NLRP2 NMB NPDC1 NPIPA5 NPR3 NPTX1 NPW NRP1 NTNG2 NTSR1 NUDT14 NUDT8 NXF3 ODAD1 OLIG1 OR14L1 OSGIN1 OVGP1 OXCT2 OXTR P2RY11 P3H3 PADI2 PADI3 PALLD PAX8 PCDHGA2 PCDHGB2 PDE4A PDF PDZD7 PEAK3 PEX11G PFKFB4 PGF PHKA1 PIH1D2 PILRA PIP5K1B PKD1L1 PLCD4 PLCG2 PLD2 PLEKHG5 PLIN1 PLS1 PLXDC2 PNPLA3 PODXL PODXL2 POLE4 POLN PPAN PPARGC1A PPBP PPFIA4 PPP1R36 PRKG2 PRR33 PRRT1 PTAFR PTEN PTGER1 PTGER2 PTGFRN PTGIR PTP4A3 PTPRCAP PTPRF PTPRH PTPRM PTPRS PTRH1 PTX3 PYCR1 PYCR3 QPCT RAB30 RAB43 RAD51B RAG1 RARB RASGRP1 RASL10A RASL10B RASL11A RASSF4 RASSF6 RBM44 RBP5 RDM1 REM2 RGPD5 RGS16 RILPL1 RIMS3 RIN1 RNASE6 RNF157 RNFT2 ROR2 RPP25L RSPH1 RTN1 RWDD2A RYR1 S100A10 S100A8 S100A9 S100P S1PR1 S1PR2 SAMD4A SCIMP SCN11A SCNN1A SCO2 SCPEP1 SCUBE1 SDC1 SELENOP SEMA6B SEMA6C SERF1A SERPINB2 SERTM2 SESN1 SESN3 SGK2 SH2D2A SH3BP5 SH3PXD2B SH3RF3 SHISA4 SIGLEC9 SIMC1 SIRPB1 SIRPB2 SLAMF8 SLC10A5 SLC11A1 SLC12A5 SLC13A3 SLC15A3 SLC16A10 SLC16A14 SLC16A9 SLC25A4 SLC26A1 SLC27A6 SLC37A3 SLC39A8 SLC40A1 SLC4A11 SLC50A1 SLC5A2 SLC6A13 SLC7A7 SLC7A8 SLC7A9 SLC8A1 SLC8A3 SLFN12L SLIT1 SMAD1 SMARCD3 SMIM14 SMIM5 SNX21 SNX8 SOD2 SORCS1 SORCS2 SOWAHD SOX13 SPAG4 SPEG SPOCK2 SPRY3 SPTA1 SPTB SPTBN5 SRL SRSF8 SSC5D ST6GALNAC1 SULT1B1 SYCP2 SYNE2 SYNE4 SYNPO2 SYTL2 TARP TBC1D30 TBCEL-TECTA TBL1X TBX1 TC2N TCEA3 TCF7 TEAD3 TEKTIP1 TENT5C TERT TFR2 TGM1 THBS1 TIGD3 TIMP1 TLCD1 TLCD3A TLR10 TLR2 TLR5 TLR8 TM4SF1 TM6SF1 TMEM156 TMEM170B TMEM176B TMEM184A TMEM225B TMEM232 TMEM273 TMEM51 TMEM86A TMEM8B TMT1B TNFAIP6 TNFRSF1B TNFRSF25 TNFRSF4 TNFRSF6B TNFRSF8 TNFRSF9 TNFSF8 TNNI3K TOM1L1 TP63 TPH1 TRABD2A TRANK1 TREM1 TREX2 TRIM15 TRIM47 TRIP10 TSNAXIP1 TSPAN2 TSPAN4 TTC23 TTLL9 TUBB3 TUBB6 TXNIP TYMP TYRO3 UBAP1L UCP3 UMODL1 URAD USP44 VASH2 VCAN VIPR1 VNN2 XK XKR5 ZBTB16 ZBTB20 ZFP36L1 ZNF177 ZNF467 ZNF593 ZNF608 ZNF827
Column: mmc14.csv--gene_symbol

Genes (747): ABCA10 ABCC2 ABCG1 ACBD7 ACOT2 ACOT4 ACSBG1 ACTL10 ADAMDEC1 ADAMTS10 ADD2 ADM AEBP1 AGAP1 AGPAT4 AGXT AIF1L AKAP12 ALDH7A1 ALOX5 ALPK3 AMHR2 AMY2B ANGPT2 ANKDD1A ANKH ANO8 ANXA5 AOAH APBA2 APBB2 APOA1 APOC2 APOL4 APOLTP ARAP3 ARHGAP24 ARHGEF17 ARHGEF26 ARHGEF40 ARL4C ARL5C ARL9 ARMC2 ARMH4 ARTN ASCL2 ASNS ASPNAT ATL1 ATP13A4 ATP1A3 ATP7B ATP9A AURKC AVIL BACH2 BAIAP2L2 BCL2A1 BCL2L15 BCL6 BCL9 BDNF BEST1 BHLHE41 BICDL1 BIN1 BMP10 BMPR1A BMPR2 BMX BTBD19 BTLA C11orf98 C1orf226 C2 C20orf203 C3AR1 C5AR1 C9orf153 CABLES1 CACNB4 CADM4 CALHM2 CAMK2B CAPN11 CAPN14 CAPS2 CARD11 CARD16 CASS4 CATSPER3 CAVIN4 CC2D2B CCDC102B CCDC169 CCDC73 CCDC74A CCDC85B CCDC85C CCDC92 CCL1 CCL23 CCL28 CCL3 CCL3L3 CCL4 CCL4L2 CCNB1 CCNG2 CCR1 CCR2 CCR4 CCR5 CCR7 CCRL2 CD109 CD14 CD163 CD163L1 CD180 CD22 CD24 CD300C CD300E CD320 CD34 CD36 CD4 CD48 CD68 CD7 CD86 CD96 CDC42EP1 CDC5L CDK5R1 CDKL5 CDKN1C CDR2L CEACAM21 CEBPE CFAP43 CFAP54 CFAP70 CFD CFH CHD3 CHD9NB CHN1 CHRM4 CIMAP1B CKAP4 CLEC5A CLEC7A CLSTN2 COL15A1 COL1A1 COL23A1 COL4A5 COL6A5 COL9A2 CPA3 CPEB4 CPM CPNE5 CR1 CRHBP CRIP1 CRISPLD2 CRLF2 CSF1R CSTA CTSH CUBN CXCL10 CXCL16 CXCL2 CXCL8 CXCR2 CYBB CYP2D6 CYP2E1 CYP2S1 CYP4F3 CYP4V2 CYSTM1 DAB2IP DACH1 DACT1 DAPK2 DCAF4L1 DCST2 DDN DDR1 DDTL DIRAS3 DLEC1 DMTN DNAH10 DNAH12 DNAI4 DNAJC12 DNAJC5B DNM3 DOCK4 DOK2 DPEP3 DPF3 DQX1 DRC3 DUSP16 E2F6 EFCAB8 EGR2 EHD3 EID2 ENAH ENG ENTPD1 EPGN EPHB3 EPN2 ESR2 ETV5 EXOSC4 F13A1 F2RL3 FABP5 FAIM FAM111B FAM124A FAM131B FAM81B FBLN5 FBXL2 FCAR FCER1G FCER2 FCGR1A FCGR2A FCGRT FCMR FERMT2 FGD2 FGL2 FLACC1 FNBP1L FNDC10 FOXO1 FRY FUOM FXYD6 FZD2 GABRR2 GAS2L1 GASK1B GATM GDPD5 GFI1B GGT5 GINS2 GJC1 GJC2 GKAP1 GNG2 GOLM1 GP1BA GP6 GPA33 GPBAR1 GPC2 GPHN GPR146 GPR157 GPR161 GPR162 GPR183 GPR21 GPR34 GPR55 GPR75 GPRASP1 GPRIN3 GRIN2D GSDMB GSTM5 GSTO2 GUCY2D GZMB H1-4 H2AJ H4C1 HAL HBD HBEGF HCST HDC HGF HIC1 HIKESHI HINT3 HK2 HK3 HLA-DMB HLA-DOA HLA-DOB HLA-DPA1 HLA-DQA1 HLA-DQB1 HLA-DRB5 HLA-F HLF HNMT HOMER3 HOXA11 HOXA6 HOXB4 HP HPDL HPGD HRH4 HS3ST3B1 HSPA1B HSPA6 HTR7 HTRA3 HYKK ICAM1 ICAM5 ID1 IFI30 IFIT2 IFIT5 IGFBP2 IGFBP6 IGLL1 IGLON5 IGSF6 IKZF3 IL10 IL10RA IL12RB2 IL13RA1 IL18RAP IL1A IL1RN IL2RA IL4I1 IL5RA IL9R INKA1 INPP4B INSM1 IPCEF1 IQCC IQCN IRF4 IRGM IRS2 ITGA11 ITGAX JAG2 JAZF1 JCAD KCNA3 KCNH8 KCNJ2 KCNK17 KDM7A KDM8 KIF26B KIFC3 KLF11 KLF4 KLF7 KLF9 KLHDC7B KLHL13 KLHL33 KRT17 KY KYNU LAMB2 LAMB3 LAPTM4B LCN12 LCT LENG9 LEPR LGALS1 LGALS3 LHX6 LILRB3 LIMS2 LINGO3 LKAAEAR1 LMO4 LNX1 LOC122539214 LOXHD1 LOXL4 LRP4 LRRC4 LRRC43 LRRC51 LRRC70 LRRC75A LRRIQ3 LRRK2 LRTM2 LURAP1 LY96 LYZ MACROD1 MAFF MAML2 MAP1A MARCHF1 MARCKS MATK MCUB MDFI MDFIC MDK MEFV MEGF10 MEGF9 METRNL MEX3A MFSD2A MICAL2 MMP14 MMP19 MMP21 MMP9 MOB3B MPIG6B MPP7 MPV17L MPV17L2 MS4A2 MS4A7 MSC MTFP1 MTSS1 MUC19 MXI1 MYCN MYLIP MYO15A MYO1C MYO1D MYO7B N4BP3 NAB2 NBEA NCR3 NCS1 NEB NEIL1 NEK10 NEU4 NFATC2 NFATC4 NGFR NHS NHSL2 NIBAN2 NICOL1 NKX2-3 NLRP2 NMB NPDC1 NPIPA5 NPR3 NPTX1 NPW NRP1 NTNG2 NTSR1 NUDT14 NUDT8 NXF3 ODAD1 OLIG1 OR14L1 OSGIN1 OVGP1 OXCT2 OXTR P2RY11 P3H3 PADI2 PADI3 PALLD PAX8 PCDHGA2 PCDHGB2 PDE4A PDF PDZD7 PEAK3 PEX11G PFKFB4 PGF PHKA1 PIH1D2 PILRA PIP5K1B PKD1L1 PLCD4 PLCG2 PLD2 PLEKHG5 PLIN1 PLS1 PLXDC2 PNPLA3 PODXL PODXL2 POLE4 POLN PPAN PPARGC1A PPBP PPFIA4 PPP1R36 PRKG2 PRR33 PRRT1 PTAFR PTEN PTGER1 PTGER2 PTGFRN PTGIR PTP4A3 PTPRCAP PTPRF PTPRH PTPRM PTPRS PTRH1 PTX3 PYCR1 PYCR3 QPCT RAB30 RAB43 RAD51B RAG1 RARB RASGRP1 RASL10A RASL10B RASL11A RASSF4 RASSF6 RBM44 RBP5 RDM1 REM2 RGPD5 RGPD8 RGS16 RILPL1 RIMS3 RIN1 RNASE6 RNF157 RNFT2 ROR2 RPP25L RSPH1 RTN1 RWDD2A RYR1 S100A10 S100A8 S100A9 S100P S1PR1 S1PR2 SAMD4A SCIMP SCN11A SCNN1A SCO2 SCPEP1 SCUBE1 SDC1 SELENOP SEMA6B SEMA6C SERF1A SERPINB2 SERTM2 SESN1 SESN3 SGK2 SH2D2A SH3BP5 SH3PXD2B SH3RF3 SHISA4 SIGLEC9 SIMC1 SIRPB1 SIRPB2 SLAMF8 SLC10A5 SLC11A1 SLC12A5 SLC13A3 SLC15A3 SLC16A10 SLC16A14 SLC16A9 SLC25A4 SLC26A1 SLC27A6 SLC37A3 SLC39A8 SLC40A1 SLC4A11 SLC50A1 SLC5A2 SLC6A13 SLC7A7 SLC7A8 SLC7A9 SLC8A1 SLC8A3 SLFN12L SLIT1 SMAD1 SMARCD3 SMIM14 SMIM5 SNX21 SNX8 SOD2 SORCS1 SORCS2 SOWAHD SOX13 SPAG4 SPEG SPOCK2 SPRY3 SPTA1 SPTB SPTBN5 SRL SRSF8 SSC5D ST6GALNAC1 SULT1B1 SYCP2 SYNE2 SYNE4 SYNPO2 SYTL2 TBC1D30 TBL1X TBX1 TC2N TCEA3 TCF7 TEAD3 TECTA TEKTIP1 TENT5C TERT TFR2 TGM1 THBS1 TIGD3 TIMP1 TLCD1 TLCD3A TLR10 TLR2 TLR5 TLR8 TM4SF1 TM6SF1 TMEM156 TMEM170B TMEM176B TMEM184A TMEM225B TMEM232 TMEM273 TMEM51 TMEM86A TMEM8B TMT1B TNFAIP6 TNFRSF1B TNFRSF25 TNFRSF4 TNFRSF6B TNFRSF8 TNFRSF9 TNFSF8 TNNI3K TOM1L1 TP63 TPH1 TRABD2A TRANK1 TREM1 TREX2 TRIM15 TRIM47 TRIP10 TSNAXIP1 TSPAN2 TSPAN4 TTC23 TTLL9 TUBB3 TUBB6 TXNIP TYMP TYRO3 UBAP1L UCP3 UMODL1 URAD USP44 VASH2 VCAN VIPR1 VNN2 XK XKR5 ZBTB16 ZBTB20 ZFP36L1 ZNF177 ZNF467 ZNF593 ZNF608 ZNF827
Column: mmc14.csv--ensembl_id

Paper: PMC13589494
